Paper: PMC13774435
Gene lists read by software from the paper's tables and supplementary files (Rummagene). Names were converted to human gene symbols, whatever the organism studied; row order is not kept.

Column: 44318_2026_943_MOESM2_ESM.xls-padj_0_05_0_5-Gene_ID
Genes (386): ADAMTS8 CUX2 KCNJ15 EXOC3L4 CGNL1 LGALS3BP COL4A5 SIGLEC1 SVEP1 PLBD1 RBP4 KIRREL1 DOK4 SHANK3 NLRC3 NELL2 CNR1 COCH PLAGL1 IL18RAP ISM1 EMILIN3 PCED1B ISG15 STXBP5L TNNI3 CABP1 SLC22A31 ZNF471 INAVA FOXO6 CRIP2 MCMDC2 ZNF827 DCLK3 ST3GAL6 VANGL2 MX1 IGF2BP3 MSI2 QRFPR RIMS2 MUC19 NYNRIN VSTM4 RAB3B FNBP1L SSPN LDLR LYPD6B WLS GRIA3 DMRT3 THY1 NKAIN1 GPX8 VIT VAT1L DKK2 CAVIN3 DPP4 COL4A1 SELL AURKC MOXD1 IGSF1 HP SOCS2 MAGEB2 LEF1 HOXA10-HOXA9 IFI44L LYZ PHKA1 SLC7A10 PPM1E DZIP3 MYO7B MDFI RTN4RL1 TP53INP2 LPL HSD17B6 ITGB1BP2 SHE TMEM255A ATP2B3 FADS2 SERPING1 PCDH20 REC8 MSRB3 FGF2 CACNA2D3 MAGED1 FSD1 ZKSCAN7 LRRC17 GLT1D1 ACKR2 FADS1 RAB36 GBP5 IFIT1 ITGA2 DPY19L2 TLX1 ITGA9 IFI44 TSPAN18 SRRM3 FIGN PLEKHG5 SIRPD HK3 NYAP1 EPHA7 RSAD2 TIMP3 CYP26B1 SAMD9L RAI14 SMO KLF15 AVPR1B SCARA3 SRPX UGT3A2 PYGO1 CNKSR1 P3H3 TRPV3 NT5E TMEM132A C12orf75 PTK7 CPE SEPTIN4 PGCKA1 TNN LAG3 SLC29A2 GXYLT2 NFATC4 STUM CTNNA2 SPAG16 IFI16 GABBR1 SLC16A10 GPRASP1 PLEKHA4 FCRL1 KCNQ5 ANGPTL2 HHLA2 LIMS2 LAMB1 CCDC170 CACNG5 NEO1 ZNF568 F3 CSRP2 PTPN14 AKR1C1 CTSG APCDD1 IFITM1 TMEM45A PFKM SLC7A2 SYT6 AARD SIX3 STAR ZNF280A C3orf18 FPR2 KIF7 CD6 ADAMTS9 SCN5A ROBO4 LY6E PAX5 SFRP1 ST8SIA6 SLC35F1 ADAMTS1 EGR3 CAND2 PRR22 LBH GLDC PPFIBP1 BUB1B-PAK6 CLDN10 ZNF404 RIMKLB CEACAM6 EBF1 PLPP2 LOXL4 OAS1 CPNE4 STXBP6 GPM6B HERC6 LIPN CST7 BEX1 CYP27A1 SH3BP4 IGLON5 DSG2 FBLN1 PRSS51 FDCSP MARCKS PGR ATP8B1 IL7R DENND2B OAS2 SPRY4 LRRC4 RASGRF1 NEUROG1 ADGRB2 PRLR PABPC4L PDGFD LINGO1 TREML1 IFIT2 SCD TDRD10 IFITM3 GPA33 SULT2B1 HSD11B1 MAGEA4 ARMCX1 TCEA3 PARP15 HACD1 LRRC4B S100A9 ENTPD1 COL4A2 PNMA3 ACSS3 APLN KCNH2 CACNA2D1 OTOF CAMKV SPON1 LOC124900416 CALHM6 LTBP1 UPK3BL2 FBLIM1 STAP1 F2R LOC112267968 KATNAL2 PAX8 DAB2IP CAPN6 KLHL13 HOXB13 EIF2AK2 CARMIL2 GNAL TRPC1 TSPAN13 MDGA1 TRIM9 DEFB1 ARHGEF25 OGDHL LAMB2 TFR2 EPHB1 ANKRD29 IRF7 FSTL1 POU4F2 TCEAL2 TRO ZNF43 CMPK2 SNPH KIF20A SIGLEC6 RAG1 SLC4A3 DERL3 PIEZO2 IFI6 CHD5 TARP SLC40A1 MYH10 CHST6 OOSP1 CNTN1 ENAH SESN3 ELOVL2 MNDA ZNF660 OASL NEXN PPP1R3C S100A8 PLEKHB1 RHEX HGF TC2N CAV1 CDC42EP1 PYHIN1 EPSTI1 OAS3 ZNF358 PRTFDC1 CHDH ZNF544 SV2A FRMD4A AMIGO2 PCSK5 NR2F1 UNC5C CHPT1 CRIM1 UNCX SLIT2 RTKN2 MTMR7 OLFML3 SYDE2 DENND2A GPC6 SDC1 SLC9C2 AXL RGS17 IFI27 PFN2 LPAR3 MGAT4C SAMD14 CLU GAL MEOX2 TNFRSF8 IL2RB CES4A CKAP4 HERC5 FAM163A CXCL10 CR1 ADAMTS15 INHBB USP18 ZNF829 IFIT3 TAL1 CARD11 NR1I2 CATSPERT SALL1 FBXO39 DNAI4 TSKU TCF24 NEGR1 SLC51A GPR137C IL2RG ARHGAP22

Column: 44318_2026_943_MOESM3_ESM.xls-HT29_p_0_05-gene
Genes (66): P2RY1 GBP4 SACK1A DDX60 TMEM37 TYMP TRANK1 NLRC5 DDX60L STRA6 MX2 UBA7 STUM CXCL11 PHGR1 MYLK PARP10 RAI14 SERPINB9 RIGI MYO7B PTPRD SEC31B UBE2L6 UGT1A9 IFIT2 IFI44L SMPD3 TMPPE PDZK1 TLR3 DGKG IYD ZNF300 CCDC17 SLC1A7 FCGBP HERC6 DZIP3 USP18 SAMD9L TRIM36 IFI44 CMPK2 CXCL10 ANXA13 HSH2D VNN1 IFITM1 HERC5 ATP10B OGFRL1 KCNJ3 AKAP19 LGALS9 RSAD2 IFIT3 IFIT5 IFIT1 PRLR SLC7A7 OAS2 MX1 GBP1 PDZD7 LRATD1

Column: 44318_2026_943_MOESM3_ESM.xls-HT29_p_0_05-Symbol
Genes (67): PDZD7 USP18 IYD MX2 ATP10B KCNJ3 SMPD3 RAI14 PDZK1 RSAD2 P2RY1 UGT1A9 CCDC17 OGFRL1 GBP1 MX1 DGKG MYO7B HSH2D DDX60 NLRC5 IFIT1 CXCL10 LRATD1 TRANK1 IFIT2 HERC6 DZIP3 UBE2L6 CMPK2 SLC7A7 PRLR PARP10 OAS2 TMPPE IFI44 MYO18A SERPINB9 SAMD9L STUM ANXA13 PHGR1 IFIT3 VNN1 PTPRD TLR3 TRIM36 UBA7 GBP4 AKAP19 TMEM37 IFIT5 HERC5 TYMP RIGI IFITM1 SACK1A SLC1A7 ZNF300 CXCL11 IFI44L DDX60L LGALS9 SEC31B FCGBP MYLK STRA6

Column: 44318_2026_943_MOESM4_ESM.xls-UC3_p_0_05_0_5-Gene_name
Genes (527): IL1B SPANXB1 PLEKHG1 NUP62CL DNAJC22 ESR1 IFI6 DNAAF19 ERG DAPK1 HPGD CFAP300 PDE4B GDA BMPER LGSN FAM163A SPINK5 EPHA4 CACNA1E TESK2 NPAS4 SLCO4C1 ANKFN1 KRT222 NINJ2 COL22A1 CSPG4 FAM184A SPATA6L PCDHGA10 GBP3 MST1R SECTM1 EGF TDO2 GULP1 TTLL11 SHISAL1 EPSTI1 ATP6V0A4 GALNT12 OR4A16 RAC2 EDA2R OR2M3 LRAT DMBT1 GCA ARHGAP18 LY96 PLA2G4A ZNF287 CTNNA2 ZNF736 PDE1A DNER CCNA1 SIRPB2 ICA1 FREM1 CNIH3 PMEL TMEM132D PDLIM3 BCHE CPA6 HMCN2 CDK5R2 NIPAL4 TGIF2LX CCDC198 HBEGF NAT1 PLEKHA4 LRGUK CXCL3 SAMD9L UBA7 GUCY1A2 MPL PRTFDC1 COL11A1 TSPAN1 TMPRSS11E GJB2 GIMAP2 LRRTM1 CHRNA9 PTPN22 CD36 RAB39B EPB41L3 SUSD5 EPHA6 SIRPB1 TBC1D8B LCE3D CTTNBP2 AGA SEMA6D VEGFC CYP39A1 MAP10 FHAD1 SH3PXD2A GUCY1A1 XKR5 TNFSF4 GAS1 GPC4 SATB1 PLCZ1 GIMAP5 NRTN IDUA RADX CREG2 OR51B5 IGFBP4 LCP1 SLITRK3 ZMAT4 HDGFL1 CHST1 FRMD3 TLR4 SLC16A2 TIE1 CTSO FABP6 BTBD2 CRISPLD1 STYK1 EMCN FAM167A PDK3 RTP4 KIAA0408 ULBP2 CMPK2 IL21R GABRA6 ACSL5 NRCAM IZUMO3 PIWIL1 CGB8 SPANXC TMEM144 CDC20B CADPS2 RNASEL CCL5 LRP1 NLGN1 ARHGAP42 TNFRSF14 DNAI1 CHRM2 STRA6 BST2 KCNA7 CFAP263 TMT1A RNF144B ARRDC4 LIPH MXRA8 PTGFR RHOJ SPOCK3 ST3GAL5 MAPK13 PID1 DPYSL4 PTER ID4 SLC25A27 PTPRK CASP10 MAN1A1 SLC9A2 ASB9 TLR1 EPHA10 GPR55 CEMIP2 EFR3B CSMD2 RIPK4 CMKLR2 SYNGAP1 AFF3 MYLK LGR4 IFI27L2 TCF21 ST3GAL6 CHRNE XDH MTTP TAFA2 ADTRP CHRM1 MLPH TNIK SLCO1B1 SPOCD1 SAMD9 NXPH2 GNG11 GDNF EVI2A XK PTN SLC67A1 ZNF844 PTGES MYEF2 NAP1L2 RAB7B BTN3A3 USP50 SPANXD C1R KRT81 TXNIP COLQ BMP2 HLA-DMA MARCHF11 PTGS2 MAP1A AMPD3 CTNND2 HLA-DRB5 PCDHGC5 CD24 CD74 STING1 CNTNAP3B H2BC9 IFIH1 DSP ORAI3 PCSK5 TH OIT3 GLRX MAML2 TEX13C RGS2 NPY1R KCNK2 ADRA1B FPR1 SLC6A17 IFIT2 KCNJ15 HOOK1 TENT5C SERPINF2 PCDHB7 NEURL1B GPR37 XAF1 DLL1 LNX1 C14orf132 P4HA3 SPX DOK5 TRANK1 IL1R1 SAMD3 RSAD2 NCKAP1L AMPH C4orf54 ZMAT1 CAMK4 OASL CCDC30 SMOC1 PROS1 VWA3B DZIP3 VAV3 RAPGEF4 IFIT3 DNAI4 ABCA5 PAPPA SLC24A5 RYR3 UFSP1 TMEM200A BDKRB1 CDH6 TLL1 LRRK2 GASK1B MANSC1 IVL PLPP3 TRHR FRMD4B TP63 TCF7 DUSP4 CRACD AGPAT4 FAM180A FOLH1 UNC80 MFAP2 ALDH6A1 GPM6A CCDC144A OAS1 DNAH11 COL5A2 ADCY1 CACNA1A SNAI2 LURAP1L PLXNA4 NCKAP5 SH2D1B IFNE C6orf141 TAS1R3 ESM1 SHISA2 FNDC7 C20orf144 SNCB LBH HHIP BGN EPS8L1 GUCY1B1 KLF17 TFPI2 SESN3 STC1 CLGN SLC2A3 RNF182 IFIT1 ACTN2 FSIP2 SPTLC3 CHRM3 AGBL4 ADGRB3 BTC MBNL3 EVA1A ENPP1 NCAM1 SYNE3 NXNL2 RGS4 HYDIN PLCL2 PRRG4 ABCB4 KCNU1 NAP1L3 VCAM1 TLR3 APOL1 TRPS1 NTN4 KIAA0319 SFRP1 ADGRF5 NMU ROBO4 RGS13 ZDHHC1 ADD3 VGLL3 KCNH5 POU6F2 ZNF841 PCDHGB1 NRIP1 COL1A1 SLC26A1 SPANXA1 IFI16 TNC RP1L1 TSLP RARB SLC15A3 KCNJ16 PLD1 AGBL1 CA9 PAPPA2 GPIHBP1 ST8SIA1 TNIP3 TCTN1 SPOCK1 LRCH2 TRIM6 OR2M2 HERC6 SSTR1 NTRK3 RNF180 C12orf56 UGT2B7 SOCS1 FNDC4 COL9A3 SELPLG IL15 PRDM8 RASEF NPAS2 AKR1C3 CXCL1 MITF KIF5A PARP10 CCN6 JAG1 DDO GCNT1 RFX8 KRCC1 PSORS1C1 CARD6 RYR2 PARM1 TMTC1 RASSF2 SORCS1 FHIP1A RNF150 COL13A1 FN1 ITGAX SSBP2 ASIC5 THSD7B PRLR ALPK1 SLC35F1 ACSM3 GALNT9 SPATA4 SLC6A9 CXCL6 SYNC KYNU RAB27B IFI35 LAMC2 TRDN OAS2 MAML3 MYOM3 NUDT18 TMEM151B MAP2K6 USP53 CTSS GBP1 SLC4A8 MDGA1 OR2M4 NYAP2 IYD PPP1R3C NCAN SLC2A10 MEI4 GALNT6 ARTN GBP2 DCBLD2 GLRB SHANK2 NKX3-2 TMEM132E NKAIN3 CAMK2B HLA-DRB1 CPS1 PBX1 TRIM22 TENM1 IFI44 CFAP54 PRUNE2 GAB1 GZMK NEUROG2 PCDHGC3 EVI2B CRISPLD2 ABCC9 CLEC2B TMEM71 SH2D1A GZMA THBD KLK5 MOXD1 NXF3 AR DYNC1I1 SPEF2 AJAP1 DGKB DGKG SH2D2A KCNJ8 PTK7 ZNF365

Column: 44318_2026_943_MOESM5_ESM.xls-RIP_DZIP3_VSV_vs_RIP_FLAG_CTL_V-Gene_ID_Name
Genes (1811): ENDOV DCTPP1 PDXP ZNF511 REXO2 LARGE2 DPYSL4 RPA1 TSPAN6 PCSK1N INTS2 SLC2A8 TMEM109 B9D1 SH3BP4 EXT1 ROR2 HCN2 ATMIN GPX8 TXNRD2 MEX3A ZBTB18 LTBP3 IRS4 STK11 ZNF358 TMEM198 HOXC13 DBNDD2 SEC23A SMAD6 SOX18 MIPEP EIPR1 FKBP10 WLS USP2 VANGL2 CHST3 BOC KCTD2 SLC35B4 DSTYK TWNK SLC46A1 NCKAP1 SLC25A17 LSR MED26 LRRN2 TSEN54 DVL2 SOX9 RBM15 PGM1 EPHB4 ARL4C TXNRD3 C22orf39 NKX2-5 FKRP HSPA1B AGPAT1 MYBBP1A PAX6 BBS2 ESPNL MET SIPA1L3 SLITRK5 SALL1 TEDC2 ARPIN-AP3S2 TMEM263 GLI3 ABCB9 NRP1 MON1A PODXL2 ID4 WWC1 NOA1 CDC123 NFATC4 SLC39A3 MFAP2 FXR2 ENTREP3 TSKU NME6 TXNDC17 ARL4D NRN1 RNF135 GTF3C4 GTPBP3 RND2 MAP1A CTSL SLC25A4 SAP30 NAA40 RNF44 LRATD2 HTRA2 CDKN2A CLSTN3 RPUSD1 ZNF384 KIFAP3 C1QBP JPH1 TOMM22 CFAP263 ZNF264 PHF23 HES4 YRDC KMT5C SPRED1 NECAP1 PCDH7 PRKACB SYNE1 ZNF319 SHB GJC1 PITX1 RANGAP1 TWF2 DLAT RAPGEF2 CABLES1 AACS CDC34 ZDHHC8 H2AC4 GPRC5B ATP6V0E2 CNPY4 GLT8D1 HDAC11 H3C2 PCBP4 ATP7B TMEM250 ASPNAT PPP1R26 WDR24 PC ZMYND8 SEC23B DUSP8 MAP3K21 EPHA2 SIPA1L2 TOMM40L FAM234B PGAM5 POLR3H VAMP2 CASTOR2 DAB2IP ADGRB2 FAM174C LIFR CCN1 GEMIN4 STOML1 RNF26 WDR82 ZSWIM9 RHEB MAF FRAT1 PYCR1 LTBP1 CARD10 ARHGEF26 CREB3L4 UTS2R F2R ARL8A RNF168 HSPA6 ARVCF PSMD10 ZNHIT3 VARS2 TBC1D25 HMGCL SCAMP4 SDF2L1 TBX20 LNX2 ALDH3A2 DOCK1 BSN NACAD SLC25A42 MAPK7 SCLY PRRT3 SPNS1 HOXB6 SLC25A23 JMY TIMM22 ZSCAN25 KLF9 CREBRF CCNG2 FUNDC1 GPR161 KDM6A CEP44 DBP TBC1D10B INSM1 NDUFAB1 TSPAN17 ZFYVE1 UCK1 CTH CENPV TMEM42 PELI2 GOT1 TMEM120B ZNF554 DUSP1 RBM38 ZFYVE21 RAB11FIP4 HEY1 ENDOG SPATA2 SLC15A4 DGUOK LIN28B TBX3 TMEM185A KLHL17 PWWP3A PGF CASK TUBB2B TM2D3 TIGD5 KIAA1549 PLA2G12A CDK5R1 KANSL1 DAPK1 DAG1 ZNF579 COMMD4 STK32C ZNF837 CTXN1 COL5A1 SNTB2 JAM3 PIP4K2C EHD3 SLC50A1 TBC1D9 RGMB SLC44A2 EFNA5 P4HA2 GATA6 SEPHS1 TENM3 EFNB2 RDH14 CC2D2A PYCR2 ZNF446 NR3C2 ARL10 RARG NDFIP1 AAMP TTC39A AMBRA1 ITGB5 MGST3 KIAA2013 BEX2 TSC22D3 MFGE8 ZBTB12 MMP11 KLHL13 TSC22D1 HOXB7 PLEKHG4 RAB24 KLRG2 CPS1 CCNB1 ZNF775 NME3 WASF3 PWWP2B WNT9A NECAB3 TMEM9 ZFP64 SLC37A4 RETREG3 NR4A2 LRFN1 C2orf68 ERG28 ZNF444 PIK3R2 SLC35A2 YOD1 TBC1D16 RCE1 TMEM161A GSTZ1 ITPRIPL1 HS6ST2 ZNRF1 NR2F1 MRTFB SGMS2 PHLPP2 EPOR PRKCE CDR2L ABCD4 SNRPB NRSN2 XPO6 FAM53B B4GALT2 CAMK2G RNF157 TSPAN18 TSFM CDH2 PRPS1 KRT8 DUSP9 TADA1 ZNF341 ABHD17B FAM171A2 ZNF74 PRDX3 ADAMTS1 RABEPK DHRS11 SLC35D4 SMOC1 EXT2 KCNJ12 CDS2 FDX1 IRS1 ZNF821 ISCA2 MGAT3 PSMB5 SAMD10 PAFAH1B3 STX10 TLNRD1 PLPPR2 RMND5B HOXA3 DPH7 DHRS7 AFMID HOXD11 NDST1 DLX4 KCTD5 XKR8 MRPL34 GABARAPL2 HACL2 SIRT3 EFNA3 LRRC47 BAD CBX8 CHEK2 PSMG4 GNG7 ZNF436 PCNA COG8 MYORG WRNIP1 NAIF1 RAB11FIP3 PCK2 THEM6 TBC1D4 TPPP HEATR6 H3C13 PDE10A ADPRS SFXN1 MPST E2F1 TUT1 FRS3 PLEKHH3 RXYLT1 SMPDL3B CAND2 JPH3 XYLT2 SOX8 AXIN1 ACSS1 ARL17A CBARP TMEM128 TRIM7 PSPH RASGEF1C GFOD2 MPRIP SIGMAR1 ACOT2 TMEM243 B4GALNT4 SACK1G CBX2 TSEN34 SCRN1 ZNF792 LRRC8E ALDH6A1 COPG2 DPF1 SNX18 SPIRE2 SPRY1 FGFR1 SEMA6C ASB13 DDR1 TMEM134 WWTR1 PEF1 DDIT4 HOXA9 SGSH LRRC61 MYDGF SAP30L OAT STK25 LPCAT4 PARS2 ZNF639 ARHGAP39 SCRN2 RMI2 BAMBI ZYG11A COL2A1 RCBTB1 SCAMP5 PKDCC MIF4GD ZFTA PEBP1 PAGR1 PFN2 ANGEL1 CPEB3 MAGI1 RPRD1A PRR7 RGMA TENT4B RHOBTB1 GEMIN2 LRFN4 RNF208 ACAD8 TMEM132E NET1 PACSIN3 TSPAN15 SMARCA1 SYNGR3 C16orf95 CNNM4 WDR59 NUBP2 KCTD1 SLAIN1 MEX3B PRUNE1 SLC38A12 PPP1R35 RASL10B FAHD1 SLBP DBNDD1 CALCB EFNA4 DNAL4 RHNO1 TRAPPC12 RHPN2 FRMD4A FAM117B GNAI1 LRP6 UQCC6 SLC22A5 AJUBA GLDC SLC9A3 USP6NL NPAS1 DFFB SNX25 AMIGO1 MAP2K1 DEAF1 FAM13A PMP22 PEDS1-UBE2V1 SKA1 PECR CLBA1 NAGPA PTPRA F11R CDC25A CPE PRSS23 ZNF764 DHRS13 PALM ZNF696 HOXA5 GAS1 INPP5E ABHD17A USP30 DIPK1B SEMA3F GPR27 HACL1 NXN METTL23 MXRA7 ZNF689 TAX1BP3 MED9 NHERF2 RALGDS AKAP1 ITPA STK39 CRAT LIX1L KLHL26 MBTPS2 NCDN PDZD8 DYRK1B ITGA3 ECI1 UBE2O ASNS NYNRIN MANEAL SYNGR1 KAT14 ACOT1 FICD ZNF71 NTPCR PHF13 FAM171B IGSF3 USP20 C3orf52 ETNK2 ACADS EFHD1 SPATA2L PLS3 FANCE LRRC45 CDX2 EME1 ALG14 EFNA2 ULBP3 BORCS6 DLX2 OLFM2 ARHGAP17 PRPSAP1 NRARP MRPL10 PEX7 SLC22A23 CAPN10 LIMS4 CTU2 DNAJB1 ZNF782 PARG MCRIP1 POU3F3 GATA4 TSHZ3 LDLRAP1 ENPP1 OCLN STIMATE MRPL4 KCTD17 PEX5 IFT27 COQ4 MATCAP2 MANSC1 EPHB2 EVA1B HACD2 MRPS26 SELENBP1 PMEPA1 FLCN SDC1 DNMT3B ENHO SOCS2 CAMLG TIGAR GIPC1 TLCD2 PEPD ENKD1 COQ9 FJX1 FZD7 LLGL1 DTX3 PPAT SLC25A26 DNASE1L1 YPEL3 TSPAN3 NOTCH3 SNTA1 SLC1A5 MEIS1 RAP2A ZFHX3 REEP2 CKMT1A EID2 TP53I13 CBX7 SH3PXD2A FMN2 TICRR WDR77 ARHGAP44 BANP FZD5 CLPTM1L MAP3K10 LONRF2 EML1 IRF2BP1 COQ8B WRAP73 ZNF395 CSRP2 TRMT112 ZNF688 PPP1R8 LAMTOR1 SERPINH1 SYP SMO LMX1B THRA KIAA0040 ZNF503 TCAF1 ZNF174 CNTFR ZDHHC14 SLC35F2 PIMREG SRCIN1 NKX6-1 LMLN ZNF747 NR2F2 KCNC4 CTNS TMEM201 PTGFRN TNRC6B POLR1H RDH10 XXYLT1 FOXO3 FOXO3B TCEA2 TMEM200C AGFG2 ZCCHC12 REEP5 RGS14 CDC42EP4 NT5C3B PNMA6A TSR3 KATNB1 FBXO31 EMC6 RDH13 HTRA1 OBSL1 PHGDH ADISSP CD9 DENND2B CRLS1 GID4 C1orf35 AFG2A MYO1D COX7A2L MPV17L2 STK24 FSTL1 OAF ADAMTS3 PRDM11 PDLIM1 PKNOX2 ZFYVE9 FMC1 AKAP13 SIX1 TUFT1 LMBR1L PAAF1 LRRC20 EXOSC7 ATXN1 ODC1 ZNF362 DLG3 CEP76 SHISA2 JMJD4 CHDH ZSCAN18 UCHL1 TUSC2 DCAKD ZNF205 SEMA4F CCDC184 FLYWCH1 NALF2 FBXO17 GXYLT2 NDRG4 TMEM216 PFKFB2 ZDHHC24 LARP6 SRSF8 MREG SALL3 RNF7 DGCR2 TOM1L2 SCAP PANK1 MCAT COG7 ZNF786 DZIP3 FZD8 PSEN2 COBL ANKS6 RAMP1 HDDC3 MCRS1 IFNLR1 ALDH18A1 MAPK3 SPSB4 CACNB3 FBN2 TRNAU1AP COCH MORN4 ZIC5 MBD5 B4GALT7 NR2F6 FOXF2 COMTD1 PKP2 BEX4 CCDC71 LRP3 EVI5L ZNF628 PYCR3 ARHGDIG GNAZ TUSC3 MAGED2 COPRS CARMIL1 UNC5B FAXC WDR83OS CERCAM SAMD11 RPIA MINPP1 RITA1 CCDC120 LAMA1 DLC1 TMEM14B SHMT1 NFS1 FBXO21 GEMIN7 SLC25A29 TMEM129 HDGFL3 TTC5 HMGN4 MTA3 ADORA2B SLC16A10 SPINDOC HIRA RFNG CYB5A PHC2 SNCA TUBA1C UCK2 SEMA6A UBTD1 LIN52 MEIS3 AUNIP MCMBP TRAFD1 TBX1 INPP5K PTPA FADD GLB1L2 TMEM41A LRFN3 TBC1D14 FBXO27 FUCA1 PRXL2A MALSU1 PAX9 CAMKK1 MRPS12 STOX2 DNAJC6 ZIC2 AKAP12 TPRG1L FBXW4 RPRM CBX4 TMEM80 FGFR2 CPSF4 GLOD4 KLC4 SIVA1 BIRC5 USP21 ZRANB1 BMP7 NIPSNAP1 SLC25A25 EPN2 HASPIN FZR1 KIT OTUD1 HMX1 COL4A5 MID1IP1 MAD2L1 SLC25A10 KBTBD6 HTD2 RAB3D MIS18A FLT4 BMI1 TST SUOX AMZ2 PROSER2 PAFAH2 AMFR CCDC85B CASKIN2 SMPD4 FRAS1 RTN2 MFSD11 MAP6D1 NIPAL3 SPRING1 RCN2 PER1 C19orf44 PELO SH2D5 PSAT1 GJA1 RIMS4 RNF187 CITED1 TANGO6 NATD1 ZNRF2 TMEM101 IGFBP2 BEND4 ZFHX4 RBM15B PHKA1 FDXR BRSK2 CHST15 CXCL16 UBOX5 FOXK1 CHPT1 TULP4 GCLC ZFP41 ANKH HOXA10 CDKN2B LINGO1 NAT14 STMN3 SEMA4D JMJD8 BET1 RBFOX2 RAPGEF5 MTAP ADRA2C HRK POLDIP2 QSOX2 TSPAN9 FOXD3 TPST1 SIM2 CSPG5 YIF1A SCML1 TARBP2 LRP11 EXOSC5 LHFPL6 PSMB6 DMWD WHRN LGALSL PDE6D AIRIM SBK1 ZNF703 SLC35F6 RADX CDCA4 TMEM203 DSC2 ID1 TMEM39B ALKBH5 NUDT16L1 AMER1 PLEKHA8 LMTK2 MSI2 LRRC4B OIP5 FGFR3 SLC6A15 PLEKHA1 NCKAP5L SLC25A11 NUDT16 NEURL4 C2orf72 HACD3 CFAP20 FBLIM1 RAB40C RPP25 USP46 PNMA8A PRPSAP2 NPM3 C6orf136 POLRMT B4GAT1 DOLPP1 FOXC1 DHX30 WSCD1 VPS33A ENC1 PCDH10 ATP13A2 NR6A1 RSAD1 ZFYVE26 NECTIN3 PPP1R14C LRIG3 MVK ENTR1 GYG2 PLD6 PINK1 PRDM16 TIMM8A PITX2 KANSL2 KIF7 ISCU G6PC3 RPAIN HOXD13 GDPGP1 MTMR1 URGCP LRP2 HOXC11 CPOX HS6ST1 DDAH1 SGPP1 HOXC10 PPP1R14B RIPK4 C12orf76 HES1 USP5 RASGEF1A ISYNA1 KLHDC8B PSMD9 SYDE1 PDK2 CDHR1 LSM11 TUSC1 ASB3 KCTD12 GLI2 ACSF3 VEGFB IQSEC1 SV2A THOC3 KLHL18 AHSA1 HAGH WFS1 ARMC7 WNT5B NARS2 ATP6V1H INPP5A FBXO3 FBXO25 CSNK1E IFRD2 MAP4K3 MAP1S ZNF282 DENND5B DIP2C AGAP1 TMCC1 HIC2 SEMA4G KLHL11 INSYN1 TMUB1 CCND1 DHRS3 BBC3 ALDH7A1 CSRNP1 SHISA8 MIGA1 POLR2F TCFL5 PCSK6 H4C16 MID1 DOK4 SLC35F1 RBSN SUSD5 KCNMB4 IER2 PHAF1 MARCHF9 FOXO1 SOX4 DPH1 ELP1 LGALS3BP ACP6 SLC7A8 GOT2 NAGLU CEBPB FAM169A SENP1 CNPPD1 PPP5C POU4F1 TMCC2 C8orf58 TRIM41 COL4A6 POU3F2 MTX2 MSX1 EXOSC6 ZNF620 FAM89A CDC42EP1 FAABTP RAB40B PI4K2A TRNP1 RYK BEND3 SCML2 PHYHD1 HDAC7 GNA11 COA1 ACTR3B RBFA PTPN14 ABHD8 NKIRAS1 SALL2 ZBED3 LRP5 PRXL2B KAZALD1 SACK1D HOXB2 MAGEF1 GREB1L PLEKHG5 LRBA ALG10 KDM4D SH3GL3 TOR3A UBL4A YAP1 KCTD15 ZBTB45 TTC28 PDK3 FBLN1 STEAP3 MAPK8IP1 SGMS1 FHIP1A CDKN1B PAFAH1B2 GNPDA1 ID3 ZNF213 PRR3 TIMM29 STC2 ARHGEF25 BMP4 EPB41L1 ZMYND19 PDCD2L FECH SUN1 DYRK3 NUMBL PXDN FBXL20 SCD5 PTPRU DSE TTC7B CACFD1 DSG2 SBF2 DENND2A SERGEF SLC27A4 SLC37A3 HPS4 ACVR1B CDIPT TLE3 SHISA5 MAN1C1 MMP24OS ALDH4A1 SHPK C11orf68 FOXRED2 CDC25B MCAM BCAS4 FLNA ZNF580 KIAA1671 MICA COQ6 ZNF805 HOXB9 CELSR2 AMOTL2 H3C1 KLHL25 ZNF212 DACT1 IL17RD GMDS SEC61A2 DUSP16 SHQ1 COPS7A TBC1D7 BRAT1 CBR1 MNX1 KCNJ4 ZKSCAN3 ARF5 ARID3B KIRREL1 C19orf12 CPTP ZNF606 UBIAD1 IP6K1 PARD6B BTRC SLC16A13 CCND2 RRAGA BPHL PTDSS2 SDC3 ALKBH4 NXT1 FZD2 SLC35G2 GTF2H4 TPRN SLC68A1 CEP68 LRWD1 BACH2 DDN TTC9 TMEM160 MLF2 KTI12 DOHH UBE2C BBS1 LAMB2 CBS SKIC8 ZNF768 POMT2 PDSS2 NOVA2 ECI2 DACH1 CCDC51 RAVER2 TLCD4 APMAP KANK3 DCXR NLGN2 ABLIM1 COL1A1 ISL2 LMTK1 TUB DEPDC1 PIP5K1A MARCHF8 SDHB POLR1B CDC42EP2 MSX2 SNX21 RANGRF HDHD5 MSI1 MRI1 SKI SMUG1 FRAT2 SH3RF3 CHST12 PM20D2 MCC TANC2 TRIM11 NHERF1 CCDC102A TRIM71 HOXB13 TMEM47 ATPAF2 BCL7A HDHD3 ESRP2 FAAP20 TLE1 SESN2 NUDT10 TUBB3 BCR ITPKC BPNT1 FAM8A1 LBX1 HYAL2 PEX10 ERFE DAPK3 GPT2 TMEM14C NUDT11 CNDP2 RTN4RL2 PPT2 EGR1 SPARC FBXL16 SNX33 TRUB1 RPUSD3 SPRY2 PLAC1 CA8 CUEDC1 PRDM6 CTTN YDJC NPRL3 NDUFC2 MTARC1 GATB JAG2 QNG1 ABCA3 SPTBN2 GEMIN5 CACHD1 DIP2B KIAA0513 LGMN MRGBP CCDC85C STOML2 DLX1 TMEFF1 PGBD5 HOOK1 NT5DC2 CARM1 P3H3 BLOC1S4 UBE2G1 MAGED1 AXIN2 RHOB SOWAHA MAP3K9 KLHDC2 SDK2 APBB1 ERRFI1 ABHD17C SEMA6B TSHZ1 ZNRF3 CLDN12 PGM2L1 DYNC2I2 PTPN4 SLC25A22 SNIP1 GAREM1 NDRG3 GDE1 CCNQ INA SUFU MOCS1 BCAR1 ELOVL4 GARRE1 SH3PXD2B FBXL14 TET1 EPB41L4B ZNF48 FAM171A1 DHX33 POMK LSM4 SOWAHC HAND1 PIGO NUDCD3 FOXG1 H4C8 DNAAF5 NIF3L1 FUZ TCTN2 ZSWIM4 SLC18B1 FEM1A PAPSS1 UNCX ANKRD13B SLC61A1 ZNF219 SLC25A15 BTD TEX264 UNC13B RFXAP KLHL21 OSBP2 MPP2 TNFRSF12A MPI SLC41A3 GMCL1 HOXC6 GFOD1 BRSK1 DNAJC12 ELK1 CHRNA5 PNMA2 NHLRC3 ELOVL6 GALNT18 FOXF1 TYRO3 TJP1 URB2 RGS19 RNF167 SCARF2 RNPS1 ZNF280B SLC19A2 GLRX5 BTBD3 CADM1 DNAJC19 TTC19 MPG TAB1 LARGE1 B3GAT3 KCNQ2 LAPTM4A MPZL1 RABAC1 GPRASP2 HPS6 CDKN2D C1orf115 SNAP47 TMEM121 CTU1 CBY1 CHAC1 EFNB1 TECPR1 TLCD5 TMEM231 KIF13A PLEKHG3 LAGE3 MTMR4 RAB15 PGAP4 INTS5 GLMP TYSND1 RAB6B TKFC ALDH5A1 DLG5 DCAF16 POMGNT2 FASTK TMEM177 CTSV PPFIBP1 NUAK1 RFT1 EPHA4 ENTREP2 CMTM8 GRWD1 PTCH1 FRMD6 GRPEL2 HS3ST3A1 LAPTM4B IRF2BPL RAB11FIP5 CNNM2 MTSS2 MOCS3 PDF SPPL3 PAPSS2 HAPLN3 WDR13 ZNF585A EYA4 MARS2 FZD9 KIF26A GATA2 DDX28 EBF3 GRK6 C6orf120 MAPK8IP2 RAI14 MRM3 SLIT2 EMILIN3 CDK2AP1 TMEM237 GSTA4 NAA20 RAB36 METRN UBALD2 CAMSAP3 ADCK2 PFKFB3 CRADD BCAT2 TMEM59L ERBB2 FGD1 RFLNB RTKN PNPO ZDHHC12 RFK TBC1D24 TEAD2 DHTKD1 CTDNEP1 HNRNPA0 FBXO46 MTG2 AP1S1 BCL6B LAMB1 SMIM13 ZNF460 CECR2 ABHD10 LMTK3 ASB6 MERTK TANC1 TIAM1 RAC3 TUBA1A ALG1 ARHGAP22 IGSF8 ZC3H4 PIP4P1 TMEM132A HS1BP3 SIX2 IMP3 PSMG3 PALD1 POLL PXYLP1 CHPF TP53 NANOS1 FOXA1 RAP1GAP2 MAST4 PRKAA2 PAWR SMIM14 ANKRD34A SLC33A2 SLC26A11 EN2 AUTS2 GPR176 ACVR2B CDON THSD1 KHK FAM174A GPRIN1 ALX4 ARHGAP8 ARL15 RBPMS2 METTL25B TMEM179B MRPS2 NMU SPINT2 CHST14 PTK7 TLCD3A MACIR SLC39A10 MEX3D FLNC REPIN1 TMED1 B4GALT6 KRABD3 RABGGTB FOXK2 CDCA3 KLHL9 SAC3D1 E2F2 TRIM65 SPHK2 KCNJ8 ZIC3 MED11 MKS1 RCOR2 CNNM3 CACNA2D2 DPYSL5 RNF149 KLHL24 MXD4 PPM1H ENO2 TSPAN13 HK2 PHB2 SMAD9 DVL1 GET1 PLEKHJ1 DENND11 CTIF CILP2 EOLA2 FHL1 GRK5 CUX2 SNX12 ZSCAN30 MIER2 BMP2 COL4A2 EEIG1 SORT1 SHANK3 THAP11 CADM4 E2F5 BCL9 RRP1B PPA1 SCHIP1 ATG4D H4C1 TMEM14A JUP BACE2 NR1D2 TDRKH CCDC117 CCDC8 WIPI2 APLP1 SLC7A3 MUL1 GART DIRAS1 PSMA2 MLYCD NT5DC3 KIF3C RAB34 DZIP1 SYBU BMPR1A HMCES TXNDC5 SEMA4C EVC RCC1L UNK TMEM70 LRCH2 LARS2 ABHD4 PFKM ARNT2 MIEF2 ABCC5 GH1 INTS14 TMEM98 RETREG2 UNG FXN BEX3 LYSMD1 COQ8A METTL9 MEN1 P3H4 GPX3 ZNF324 RTL8B IGF1R SENP3 ASPHD2 F12 PRMT2IP PNMA1 SMAD1 GNB1L PERP SLC19A1 MAFK PRSS27 EBPL PITPNM2 BRI3 ABCB8 DNAAF19 FAM241B CDK5 PUSL1

Column: 44318_2026_943_MOESM16_ESM.pdf-1-Unnamed_3; 44318_2026_943_MOESM16_ESM.pdf-1-3
Genes (7): ISG15 OAS1 APOBEC3G DZIP3 ISG20 RSAD2 MX1

Column: 44318_2026_943_MOESM16_ESM.pdf-3-ZOOM
Genes (24): IFI44L MYLK DDX60L IFIT3 IFITM1 HERC6 TLR3 CXCL11 IFIT2 GBP4 CMPK2 OAS2 HERC5 MX1 IFI44 LGALS9 DDX60 IFIT5 CXCL10 IFIT1 NLRC5 RSAD2 APOL6 MX2
